Paper: PMC4367857
Source: Rummagene, which extracts columns of genes from supplementary tables. Genes are given as human symbols even where the study used another organism, and not in the table's order.

Column: 12953_2015_65_MOESM1_ESM.xlsx-Unique-Unnamed_2
Genes (399): ACTG1, H2AC20, RAB43, IGF2BP3, KIAA1217, MAP4, DEFB130A, CCT5, SLC1A4, DDX43, ELMOD2, RRP1B, TRAK2, CELSR3, SYNRG, EMD, PSMA1, PRP4K, BCL11B, CPSF4, MSRA, LGALS3BP, EIF2AK3, QPCT, CADPS, NEFH, TNFAIP2, MCM5, CCAR2, SEPHS2, CALU, ACTL6A, ABHD4, SRSF1, LRRK2, STRIP2, H2AC25, FEN1, GREB1L, TAF7L, HNRNPA3, POTEF, YWHAZ, CLTC, SLC39A10, MFN1, MYH9, ALLC, TBC1D12, SF3B4, KLHL18, CCDC136, CNGB3, TUBB2A, RCOR3, MMP1, OR4A16, RABGGTA, H2AC8, TMEM200C, H2AC14, ARHGAP23, ACTBL2, ADAMTS6, SMG6, AHSG, CACNB1, LIPG, RPL36A, ABCA13, GPATCH11, SETMAR, DGKD, CCDC88A, AIFM1, DEGS2, PABPC4, FOXP2, OSMR, YWHAG, NBPF9, SF3A2, SYNPO, SHANK1, HAT1, HYAL4, EEF2, TRIM28, DDX50, WDR75, CAP1, HEPN1, KLHL21, ERCC6, AARS1, POTEE, MARK1, RBL1, HERC2, ILF2, TUBA1A, TECTA, HRNR, OXSM, NOP56, CRCP, ARHGAP6, ALDOC, PPP1CC, SNRNP200, CMTM1, H2AX, ZMYM4, COX10, NBPF12, CPSF1, IQCH, EIF2S3, RPL24, H2AZ1, HSPA2, ADAMTS20, STUB1, MAGEA10, KIF15, ABCB7, ACTA1, NUP98, GOLGA5, MATR3, UGT8, TNFRSF19, UBE2E1, ATP2A3, SYT15, H2AZ2, CAPZA1, RPL35, AGAP4, CORO1C, AKAP8L, ATG2B, PSMA4, STK24, VIM, EFTUD2, IMMT, SLC25A13, RPLP1, HNRNPA0, RPN1, ATP6AP2, APOB, H2AC12, TENT4B, CTTNBP2NL, CHUK, TUBGCP5, PFKFB2, SIDT1, CPNE9, IGF2BP1, COL5A3, MEOX1, KPNB1, AGAP5, SPAG17, ZGRF1, DUSP26, INTS11, MYL6, TRAP1, TRIO, H2AC19, ACTN4, TUBA3E, QSOX1, NBPF1, NID1, PRR12, OR7G1, H2AC6, MYO6, UPK1A, KLHL1, DYRK3, RUVBL1, RPL34, EMSY, PGM2, NBPF11, DSE, PLOD3, P4HB, MCM4, TUBB3, PDIA3, CCT4, MDC1, LRRC37B, ELAVL1, FAT4, DCTN2, ITGB4, ATP5F1C, KDM2B, HSPA1L, NEB, H2AC7, CAMSAP3, JUNB, HMGN1, H2AC13, PDGFRA, DYNC1LI2, SF3B5, ASXL3, APC2, SLC25A3, PSMD3, ENAM, PAPOLA, PML, ACAN, ABCA2, ABCA12, ATPAF2, CSMD3, TIMM50, ARHGAP35, MYL12A, HELB, SACK1C, BLTP1, L3HYPDH, SNRPD2, VPS18, OTUD4, RPS17, FRMPD4, TUBAL3, SCIN, NBPF10, PARPBP, NLRP14, ZNF487, BMAL1, PARP1, HSPA6, OMG, RBBP4, SNRPD3, H2AJ, CDC5L, ARHGEF3, NAP1L1, HNRNPR, DNAJA2, SRSF2, RGPD6, FGG, DST, PCDHGC5, RUVBL2, RPS23, LIMA1, FRAS1, PSG6, FAM186B, NAGA, PHC2, SNRPD1, TIMELESS, FOXD3, SLC22A5, PCBP2, IGSF1, ADGRB1, XRCC6, H2AC1, TTC28, NDUFS1, RPS24, ATP5PF, CAPN15, TTC16, LPL, PCBP1, MINDY2, PLA2G6, EEF1D, RPS27, DOK1, YWHAB, CPA5, HP1BP3, PGD, ENO1, ALPK2, TCP11L2, H2AC21, CIMIP2A, E2F8, RBKS, AP3B2, SH3PXD2A, STARD9, RPS21, RPS3, TMEM86A, UEVLD, TUBA3C, MAPK8, ERLEC1, ACTR1A, C21orf58, UGT2A3, EEF1A1, RPS27A, IFT172, WHRN, TUBB4A, DNAAF2, PIWIL4, THBS1, XRN1, RPL32, BMP15, CBR3, ACTC1, CERT1, RGPD8, RPS14, PFKL, ZFP14, KCNH7, MYO7A, HCFC1, CPSF6, NLRP1, SRPK1, NRCAM, NBPF15, KIRREL1, ERLIN2, ACTA2, PSMA2, HECTD1, SCGB2A2, MED14, ZNF665, SH2D3C, TUBA8, YBX2, NBPF14, RPL27, ZNF462, MTERF1, AGTPBP1, LRRC42, TTC21B, CCDC88C, SMCHD1, CACNB2, COPRS, RPS13, TUBA4A, HACE1, ZNF670, DDR2, SPMIP2, MRPL23, PRPF31, DCAF7, TENM1, RPL22, NBPF8, DSG4, TUBB2B, CHRM3, AHCTF1, LGSN, BZW2, DOCK5, REG1A, EPB41L5, MAP3K7, USPL1, RGPD3, NSMAF, SETBP1, SKIC8, TTC33, COL6A3, KHSRP, PRKDC, NOP2, CACNA1H, PALB2

Column: 12953_2015_65_MOESM1_ESM.xlsx-Common-Gene_Name
Genes (101): ANKFY1, SSB, DHX15, RPL21, HSP90AA1, HSP90AB1, RBMXL1, SLC25A6, SYNCRIP, DHX9, SLC25A11, RBM39, ATP5F1A, SSBP1, RPL12, RPS12, SF3B1, MYBBP1A, HSD17B10, SF3B3, TUFM, DDX21, RPL8, RPL10, RPL35A, RPS2, RPS18, MAP1B, RPS9, TOP1, CHCHD4, STRAP, RPL3, RPS16, RPS4X, HNRNPC, PSMA7, PPM1B, JPH1, RPL27A, SRRM2, DDX17, ZYX, TMPO, EBNA1BP2, EIF5A2, HNRNPA1, CHLSN, PGAM5, RPL11, RPS20, HSPA9, SNRPE, CANX, HNRNPL, RPS25, MCM3, NEK4, ILF3, RPL23A, CAD, NONO, PPP2CB, PKM, RPS3, IRS4, RACK1, HNRNPUL1, RBM17, TUBA1B, RPL5, RPL10A, SF3B2, SFPQ, HNRNPM, SERBP1, BAG2, YWHAE, PFKFB3, RPS5, TUBB4B, PCNA, HNRNPD, PRDX1, RPGRIP1L, EEF1B2, RBM4, RPL15, RBM10, U2SURP, SPTAN1, ACTG2, RPL7, HNRNPA2B1, ACTB, HNRNPH1, YBX3, CLNS1A, HNRNPF, RIOK1, PRPF19
